Paper: PMC7797661
Source: Rummagene, which extracts columns of genes from supplementary tables. Genes are given as human symbols even where the study used another organism, and not in the table's order.

Column: jcav12p0954.nxml--Genes_Proteins
Caption: ATG7 and conversion of autophagy marker (LC3A to LC3B), and tetraspanin proteins (CD9, CD63, CD8**1**)  Pivotal genes/proteins participating in the process of autophagy and BCBMBeclin 1ATG4AATG5ATG3, ATG7LC3LC3BP62/SQSTM1ULK1BIRC5MTA1CEMIP and BiPKISS1GRP94FIP200/ATG17ST6GALNAC5Semaphorin 4D (SEMA4D)PTEN
Genes (11): ATG4A ATG5 BIRC5 HSP90B1 KISS1 MAP1LC3A MAP1LC3B MTA1 PTEN ST6GALNAC5 ULK1
